Gene lists read by software from the paper's tables and supplementary files (Rummagene). Names were converted to human gene symbols, whatever the organism studied; row order is not kept.

Genes (11): KCNF1, KCNG1, KCNG3, KCNG4, KCNQ2, KCNQ4, KCNS1, KCNS2, KCNS3, KCNV1, KCNV2
Column: 18_2024_5312_MOESM3_ESM.docx-0-Gene_name

Paper: PMC11335225
